Paper: PMC12526672
Source: Rummagene, which extracts columns of genes from supplementary tables. Genes are given as human symbols even where the study used another organism, and not in the table's order.

Column: sensors-25-06256.nxml-Table_A1-Channels; sensors-25-06256.nxml-Table_A2-Channels; sensors-25-06256.nxml-Table_A3-Channels; sensors-25-06256.nxml-Table_A4-Channels
Genes (10): C3, C4A, CD1A, CD4, F3, F7, F8, MEA1, SLC10A4, SLC25A5

Column: sensors-25-06256.nxml-Table_1-δ_Band; sensors-25-06256.nxml-Table_1-α_Band; sensors-25-06256.nxml-Table_1-Unnamed_4; sensors-25-06256.nxml-Table_1-Unnamed_6
Genes (9): C3, C4A, CD1A, CD4, F3, F7, F8, SLC10A4, SLC25A5
